Paper: PMC9957695
Gene lists read by software from the paper's tables and supplementary files (Rummagene). Names were converted to human gene symbols, whatever the organism studied; row order is not kept.

Column: 41479_2023_Article_106.nxml--Subfamily
Caption: been subdivided into ten classes based on their structural characteristics and biological function (Table **6**)  Scavenger receptorsaLOX-1MARCOCD36SR-ACD5LSR-BI
Genes (10): CIITA NLRC3 NLRC4 NLRC5 NLRP12 NLRP3 NLRP6 NLRP7 NLRX1 NOD2

Column: 41479_2023_Article_106.nxml--Name
Caption: been subdivided into ten classes based on their structural characteristics and biological function (Table **6**)  Scavenger receptorsaLOX-1MARCOCD36SR-ACD5LSR-BI
Genes (5): CD36 CD5L MARCO MSR1 SCARB1
